Paper: PMC11600252
Source: Rummagene, which extracts columns of genes from supplementary tables. Genes are given as human symbols even where the study used another organism, and not in the table's order.

Column: ADVS-11-2400524-s001.xlsx-Table_S2-Table_S2_Cluster_signature_genes_Top_Rank_50
Genes (48): FYB1 TSPYL2 TCF7 LCK SH2D2A CD28 CNOT6L CCL5 IL7R BCL11B RGCC DUSP16 HSPA8 DUSP4 TNFAIP3 RORA ETS1 CD7 CD2 CCND2 FYN RUNX3 TIGIT STK17B PTPRC MAF CD3D ANXA1 CD96 IL32 NCOR2 ITM2A ITK PIK3R1 ITGAL RASGRP1 CD3G TOB1 LEPROTL1 ZC3H12D CST7 SPOCK2 GPRIN3 GIMAP7 IL2RB CD3E ARL4C ICOS

Column: ADVS-11-2400524-s001.xlsx-Table_S2-Unnamed_1
Genes (48): SNX2 RALGPS2 HLA-DRA CD19 IRF8 CD37 CD74 POU2AF1 HLA-DQB1 NIBAN3 POU2F2 ADAM28 CD79A ST6GAL1 BCL11A PRKCB YBX3 HLA-DQA2 LY9 NFKBID RUBCNL MEF2C HLA-DOA FCMR CD83 FCRLA HLA-DPA1 HLA-DQA1 VPREB3 HLA-DOB SMAP2 HLA-DPB1 SMIM14 BANK1 PAX5 FCER2 HLA-DRB1 CD24 LYN CD22 SWAP70 MS4A1 HLA-DMB UCP2 HLA-DMA CD55 TNFRSF13C LAPTM5

Column: ADVS-11-2400524-s001.xlsx-Table_S2-Unnamed_2
Genes (49): ADCYAP1 KIT IL33R PLIN2 TPSAB1 NFKBIZ PTGS2 LMO4 RGS2 ACSL4 CAPG CD63 TUBA1A VIM SIGLEC6 TENT5A VEGFA HDC RRAD RGS1 CPA3 GATA2 BHLHE40 PTGS1 CSF2RB HPGD DLC1 AHR CMA1 CTSG VWA5A DUSP6 CD9 GCSAML NSMCE1 FCER1A SLC45A3 CLU ALOX5 TPSD1 TPSB2 MAOB CSF1 SLC18A2 GLUL RAB27B HPGDS MS4A2 RHEX

Column: ADVS-11-2400524-s001.xlsx-Table_S2-Unnamed_3
Genes (48): TTN MYBPC1 MYL11 ENO3 PDLIM3 CEBPD FHL1 CHRDL2 TCAP NDRG2 MB CHRNA1 ACTN2 TUBB2B TRDN CCN1 PDLIM5 HSPB6 NEXN COX7A1 NEB NNMT KLHL41 SLN ACTA1 CKM TNNT3 CDKN1C STAC3 MYL1 TPM2 CMYA5 CSRP3 TNNI2 DES COX6A2 DLK1 MYH2 IGFBP5 EGR1 MYOZ1 PAX7 TPM1 CRYAB TNNC2 YBX3 SLC25A4 SMPX

Column: ADVS-11-2400524-s001.xlsx-Table_S2-Unnamed_4
Genes (50): CTSB EREG CTSZ IL1B CAPG CD14 AIF1 FBP1 CST3 RNASE1 SPP1 PSAP HLA-DRB1 TYROBP MRC1 HLA-DRA MS4A7 HLA-DRB5 C1QB CTSD CD86 NPC2 CCL18 FCER1G CCL3 OLR1 APOC1 C1QC APOE CCL4 CTSS TMEM176B TGFBI FTL CTSL HLA-DPA1 CYBB SELENOP CXCL3 C1QA CSTB CXCL2 ACP5 FCGR3A LYZ MS4A6A HLA-DPB1 MMP9 CTSC GRN

Column: ADVS-11-2400524-s001.xlsx-Table_S2-Unnamed_5
Genes (50): C1R MFAP5 TIMP3 COL1A2 CFH MFAP4 GPX3 PRELP COL5A1 CXCL14 COL6A3 SOD3 THBS4 SERPING1 C11orf96 EFEMP1 SFRP2 COL1A1 SPARC CCDC80 GSN C3 BGN DCN TIMP2 PRRX1 CFD PLA2G2A COL3A1 FBLN1 COL6A1 MGP DPT COL5A2 C1S CXCL12 PLPP3 FSTL1 SERPINF1 CCN2 CCN1 IGFBP5 SFRP1 MMP2 CTSK ISLR LUM POSTN APOD COL6A2

Column: ADVS-11-2400524-s001.xlsx-Table_S2-Unnamed_6
Genes (50): IGFBP4 ACKR1 ADGRL4 APP MMRN1 ADAMTS1 FLT1 COL15A1 MMRN2 PDLIM1 PLVAP EMCN CD59 CLU SPARCL1 EPAS1 CD93 HES1 TM4SF1 CD34 FKBP1A A2M PALMD NPDC1 CAV1 SOCS3 GNG11 STC1 ID1 ADGRF5 TSPAN7 EGFL7 SELE CLEC14A VWF NHERF2 KCTD12 RAMP2 CAVIN1 CLDN5 IFITM3 KLF4 EMP1 CRIP2 RGS16 IGFBP7 C2CD4B IFI27 AQP1 PECAM1

Column: ADVS-11-2400524-s001.xlsx-Table_S2-Unnamed_7
Genes (48): BCL2A1 PLAUR CCL3 CLEC4E SOD2 LCP2 OSM S100A8 IER3 ITGAX TNFAIP2 PPIF IL1RN SAT1 CCL3L1 G0S2 HCAR2 PHACTR1 ALOX5AP NFKBIA LITAF SLC25A37 FFAR2 VEGFA TREM1 CEBPB TRIB1 COXFA4L3 CXCL8 S100A9 PLEK HCAR3 PI3 CSF3R AQP9 SERPINA1 FPR1 CCL4L2 IGSF6 PTGS2 IFITM2 LRG1 NAMPT FCGR3B FTH1 C5AR1 IL1B PLAU

Column: ADVS-11-2400524-s001.xlsx-Table_S2-Unnamed_8
Genes (50): CD24 KRT13 KRT6B DSG3 S100A7 TUBA1C S100A8 KRT19 S100A2 TXN S100A9 KRT16 SPINT2 S100A14 MT2A TACSTD2 TRIM29 PERP CD9 HSPB1 SERPINB5 KRT6A FGFBP1 CALML3 SAA1 SPRR1B CSTB DSP KRT14 CSTA S100A16 KRT17 FABP5 CRABP2 KRT15 GSTP1 SFN LY6D AQP3 SPRR2A SLPI GJB2 JUP KRT5 LYPD3 COL17A1 IFI27 CLDN4 KRT6C S100A11

Column: ADVS-11-2400524-s001.xlsx-Table_S2-Unnamed_9
Genes (34): H2BC8 H2AC6 PRDX4 DERL3 JCHAIN HSPA1B SLAMF7 SPATS2 TENT5C HDLBP SELENOS HERPUD1 SEC11C H1-10 TXNDC11 ANKRD28 PIM2 SSR3 TRIB1 TOR3A POU2AF1 FCRL5 XBP1 SEL1L ITM2C RRBP1 MZB1 ERLEC1 CPNE5 SDC1 DUSP5 HSP90B1 SSR4 TP53INP1

Column: ADVS-11-2400524-s001.xlsx-Table_S2-Unnamed_10
Genes (50): NCAPG BIRC5 NDC80 DUSP4 MKI67 TYMS DUT RRM2 GAPDH TPX2 UBE2C TUBB H2AZ1 EZH2 KIF11 MCM3 PCNA CLSPN MCM4 H4C3 SMC2 CCNB1 DNMT1 ACTB HMGB1 AURKB HMGN2 ZWINT SMC4 TMPO ANP32B PFN1 CTLA4 KIFC1 PCLAF TUBA1B ASPM CENPF PRR11 HMGB2 CENPE PTTG1 CCNA2 STMN1 RGS1 TOP2A H2AZ2 DEK DHFR MCM7

Column: ADVS-11-2400524-s001.xlsx-Table_S2-Unnamed_11
Genes (50): A2M MYLK RGS5 RHOB MYL9 NET1 CAV1 CPE TIMP3 COL4A2 CAVIN1 RERGL TPM2 IGFBP7 AOC3 SPARC ACTA2 TINAGL1 SORBS2 GUCY1A1 LMOD1 TPM1 ADIRF CALD1 C1QTNF1 MCAM MAP1B MAP3K20 PLN NR2F2 SYNPO2 SPARCL1 SOD3 ADAMTS1 DSTN IGFBP5 CSRP1 MFGE8 COXFA4L2 NOTCH3 TNS1 STEAP4 COL4A1 CD36 MYH11 CCL2 FILIP1L C11orf96 TAGLN BGN

Column: ADVS-11-2400524-s001.xlsx-Table_S4-Table_S4_Top50_signature_genes_of_6_gene_expression_program_in_epithelial_cells
Genes (49): ENO1 INHBA EXT1 CALR HSPA5 BST2 BMP2 SLC1A4 PLP2 CXCL14 MARVELD1 FOSL1 FSCN1 TP63 C1R SLC3A2 CSF3 MT2A COL17A1 GAPDH SERPINH1 DKK3 P3H2 FST TUBA1B LAMB3 IFITM3 CAVIN1 ACTN1 TNFRSF21 PDLIM1 SERPINE2 ATP1B3 PKM TNC PDPN MT1E NCOA7 COL12A1 FJX1 LAPTM4B CAV1 DST PRNP SLC7A5 SRPX HDGF CDH13 LIMA1

Column: ADVS-11-2400524-s001.xlsx-Table_S4-Unnamed_1
Genes (49): LIMD2 ZNF331 ELF1 SRGN PTPRC RPS27 P2RY10 MS4A1 YPEL5 STK17B JUND PDE4B ARHGDIB RUNX3 WIPF1 CXCR4 PIM2 CD37 SPOCK2 SLC2A3 IL2RG RHOH HSPH1 CD83 CD2 ETS1 TSC22D3 RAC2 CREM CCR7 BTG1 CD53 SARAF IRF8 SERPINB9 CD48 BIRC3 GPR183 TMSB4X LCP1 HSP90AA1 REL FAM107B SMAP2 LAPTM5 CD52 CD79A UCP2 FCMR

Column: ADVS-11-2400524-s001.xlsx-Table_S4-Unnamed_2
Genes (50): LTF STATH NDRG2 TF KRT7 KRT8 XBP1 CADPS2 PROM1 FAM3D SSR4 SOX10 LDOC1 RHOB CLU WFDC2 CRISP3 SLPI SHROOM3 FARP1 DMBT1 LCN2 SLC12A2 TCN1 AZGP1 ITPRID1 NCALD CCL28 SLC13A2 TRIM2 GNAS PIGR ELAPOR1 RARRES1 FOLR1 LRRC26 FAM174B PIP KRT18 CLDN3 TMC4 CXCL17 ZG16B CXCL3 CXCL2 CRACR2B S100A1 EPCAM ODAM BPIFB1

Column: ADVS-11-2400524-s001.xlsx-Table_S4-Unnamed_3
Genes (44): AZU1 S100A11 S100A7 KRT6C CIDEC KLK10 GJB2 PDZK1IP1 CRABP2 CD24 SERPINB3 KLK7 NOTCH2NLR SFN LRRC74B SPRR1B DMKN KRT6B S100A8 SLC5A10 GLTP OR2T8 AQP3 KRT10 TXN MUCL1 S100A9 KRT17 WARS1 GPR15LG PLA2G3 BEST2 HSPB1 PERP LYPD3 RDH12 KRT16 FABP5 SBSN KRT6A PI3 CYP4F22 LY6D KRTDAP

Column: ADVS-11-2400524-s001.xlsx-Table_S4-Unnamed_4
Genes (45): UPK1B TACSTD2 EMP1 CXCL17 HS3ST1 CLDN4 KRT78 TTC9 CEACAM1 DUSP5 MAL SLC9A4 CLDN7 APOBEC3A F3 TMPRSS4 LMO7 ADGRF1 CEACAM5 PLAC8 PRSS27 PRSS22 CAPN14 PRDM1 SPRR3 CLCA4 PADI1 SERPINB2 DHRS9 FLT1 TRIP10 MUC4 SCEL CEACAM7 SOWAHB IL1RN TRNP1 SH2D1B CD177 PSCA CHST4 GLUL FUT3 NCCRP1 ANXA1

Column: ADVS-11-2400524-s001.xlsx-Table_S4-Unnamed_5
Genes (28): MAP1LC3C FAM180B PCOLCE2 ADAMTS5 CLDN6 GALNT15 CMTM5 CFD CSDC2 IGDCC4 EBF2 CILP PPP1R1A ASPA STK32B RNF175 CDH19 MFAP4 TEKTIP1 CPZ AICDA AMPH TEX14 FBN3 SERPINA3 GAP43 SLC5A8 AGTR1

Column: ADVS-11-2400524-s001.xlsx-Table_S8-Table_S8_The_gene_sets_of_T_cells_used_by_the_addmodulescore_algorithm
Genes (22): MCM3 MYBL2 PLK1 AURKA DEK MCM2 MKI67 MCM5 FEN1 ZWINT CCNB1 BUB1 MCM6 MCM4 H2AZ1 TYMS FOXM1 PCNA HMGB2 E2F1 TOP2A CCND1

Column: ADVS-11-2400524-s001.xlsx-Table_S8-Unnamed_1
Genes (8): GZMA KLRK1 GNLY PRF1 TNFRSF10C GZMM GZMB NKG7

Column: ADVS-11-2400524-s001.xlsx-Table_S8-Unnamed_2
Genes (7): CTLA4 LAYN ADGRG1 HAVCR2 LAG3 TIGIT PDCD1

Column: ADVS-11-2400524-s001.xlsx-Table_S8-Unnamed_4
Genes (9): LAYN CD274 LAG3 HAVCR2 ENTPD1 EBI3 IL2RA TIGIT CTLA4

Column: ADVS-11-2400524-s001.xlsx-Table_S9-Table_S9_The_gene_sets_of_TAMs_used_by_the_addmodulescore_algorithm
Genes (23): EREG PDE4B CXCL2 AQP9 TREM1 PTGS2 NLRP3 CCL20 OSM PTX3 VCAN TNF CXCL8 FCN1 S100A8 TNFAIP3 IL1B ATF3 G0S2 BCL2A1 DUSP2 IL6 IL1RN

Column: ADVS-11-2400524-s001.xlsx-Table_S9-Unnamed_1
Genes (10): CXCL5 CCL24 CCL2 CCL4 CCL3 CCL18 CXCL3 CCL13 CXCL9 CXCL8

Column: ADVS-11-2400524-s001.xlsx-Table_S9-Unnamed_2
Genes (9): VEGFA MMP9 PTGS2 VEGFB IL6 MMP19 MMP14 SOD2 EREG

Column: ADVS-11-2400524-s001.xlsx-Table_S9-Unnamed_3
Genes (41): TNFSF12 CD163 VEGFC IL4R EGF IL1RN CLEC7A CTSB VEGFB CD274 MARCO CCL13 CCL24 CCL17 IL10 IRF4 TNFSF8 TGFB2 CCL18 CTSA MMP19 MMP9 MSR1 LYVE1 CSF1R CCL20 CCL22 MRC1 TGFB1 PDCD1LG2 CD276 ARG2 VEGFD CTSD VTCN1 TGFB3 CCL4 VEGFA FASLG MMP14 FN1

Column: ADVS-11-2400524-s001.xlsx-Table_S10-Table_S10_DEGs_between_CD8_T_cells_MLN_vs_NLN
Genes (672): CGAS SH3BGRL3 ARPC2 CALCOCO2 GNLY NASP EGR1 DEGS1 SLA EML3 TLN1 AKT1 EIF4A3 RPL30 HLA-DQB1 STIP1 RANBP2 CDK6 SYAP1 RPS27 LCK SNU13 USP34 DNAJB9 CPSF7 PLEC RALGDS KPNB1 RSF1 CSNK1E EIF4G2 PURB HSPH1 NR4A2 LMNA HSPA1A PIM3 TNFRSF1B NDUFA6 CCL3L1 MAN2A1 SORL1 GLUL GPR15 GABPB1 ARPC4 ALOX5AP RHOF STK17B BCL11B FBXO33 ZFP91 RPL31 KRT10 CALM2 COPE PDCD7 MED4 LDLRAD4 RGS2 CTSB LIMD2 NUCB2 CCAR1 PPIG PFN1 CRYBG1 TGFBR3 GRK2 SUMO2 SAT1 RAP1B HLA-DQA1 CD55 PHLDA1 ANKRD37 RBMX HSPA6 ARHGEF1 NIPBL EOMES RPS19 CCL4 RACK1 KIF21A EIF3E CLEC2D CLIC1 FAM53B GZMH CIZ1 FOXO3 ICOS FUS DHX36 YWHAB SH2D2A BCL2L11 BCL10 BCL9L GNL3 SHFL SLFN11 IL7R NCOA7 C6orf62 EIF5 LAPTM4A VASP TENT4B CASP4 ACTG1 ROCK1 PRKCB TFRC TBC1D5 TNFRSF10B VIM RCSD1 ODC1 SLC35E2B ZFAND5 CNOT6L NDEL1 RPL37A SLC1A5 ZNF331 ERGIC1 MAP3K5 SYTL2 TAF15 JAK3 KPNA2 VCP RPL3 RPS20 RILPL2 SRSF4 PPP1R9B PSAP RNMT EIF3A MAT2A PLEKHA3 ZNF831 RPS21 PRF1 GIMAP4 CD2 VAMP2 POLR2J3 USP7 HSP90AA1 USPL1 DUSP6 HLA-DPB1 ACIN1 C1orf21 GZMK GRB2 TRA2A POM121C PPP1R18 BTG1 PKM HBB RPL28 UBB AHNAK NOLC1 HLA-F YY1 APLP2 RYBP CDC40 SAMD9 C21orf91 LRIF1 NFKB2 RPS23 CDC42EP3 EPM2AIP1 PKN1 MLLT3 LSP1 RNF167 TRIM26 AHR ACTB ATP6AP2 OAT AMD1 RGCC LBH POLR1D CHMP1B ARRB2 RPL37 MYO1F MARF1 DDX3X EIF1 MRPL20 PPP2R1A DHX9 CD52 EFR3A H1-10 CTSW STMN1 SIRT1 FOSB LYZ LGALS3 RPL23A MYL12B SNRPE CD48 PIK3R1 PTPN22 NDUFA1 FERMT3 CCNG1 PAF1 TAPBP PTPN6 HINT1 APOBEC3C ZNF683 OGA SBNO1 DUSP2 ATP5F1A CCNT1 SS18L2 JUN CRTAM ZNF644 AFF4 TSC22D3 IRS2 RPL7A MACF1 RPS26 SRSF5 CREBRF KDM5A STAU1 PLP2 GPCPD1 STARD7 RPS8 NINJ1 BHLHE40 RPS3A GZMB EIF5A JUNB TERF2IP PTMS NACA FCMR CXCR4 MYL12A UBL3 YWHAH CD96 AKAP9 NAA50 ISG20L2 RPS15 RAC2 FAS MAFF ZNF281 SNX3 RNASET2 CLDND1 KXD1 TOB2 C11orf58 SAMD9L EVL JAML SRSF7 ARL6IP1 NOP53 ZBTB38 RBM25 ITGB7 FKBP8 RPS14 YPEL5 FKBP4 ARL4C S100A11 FAU RPL27A HSPB1 HMGA1 EIF3I PPIA SAMD4B RSRP1 CYCS EFHD2 PSMA5 PRKCH IQGAP2 PGAM1 TAOK3 ATP5IF1 TRAF1 TUBA1A DUSP1 KRR1 ITGA1 MARCKSL1 CBX6 MXRA7 PRRC2A CWC25 ATP2B4 UBQLN2 BCL2A1 SNRPF S100A4 SOCS3 CMIP PSMB6 RFC1 DUSP10 NAB1 THUMPD1 ZFP36L1 FLNA GAPDH CEP350 HMGB2 ACTN4 SFPQ RPS12 LPCAT4 RHOB PIK3CD RHOQ ANXA1 MYCBP2 TOMM7 PRPF40A SMAP2 CD7 AREG IRF1 ANXA6 LCP2 PPP1R14B FTH1 ERICH1 EMP3 APRT TGIF2 TUBA4A ATXN7 COX7A2 CASP8 CSNK1D RPL6 BCL3 ELL2 SLIRP SF3B4 MRFAP1 HSPA1B COX5B DNAJC1 HIF1A ITGB2 HNRNPK MEF2D CCL5 DCP1A ATP1B3 MBP RUNX3 TRAF4 FAM177A1 HSPA5 KDM6B GBP1 TTC3 LPCAT1 PHACTR2 ANKRD28 RPL11 SH2D1A RASAL3 ETF1 BAG3 SNRNP70 PDCD1 DRAP1 PAXX RPL7L1 ATP5MG RPAIN ISCA1 PUF60 SLC25A3 BCL7B SLC2A3 EIF5B EIF1B CAST APOBEC3G NR4A3 KLHL24 SPTAN1 RARA HLA-DRA SPP1 MXD1 IFITM2 ABLIM1 DYNLL1 GPX1 R3HDM4 ZNF335 HMCES NRAS DDX21 FXYD5 CUL3 CIRBP PARP1 PRDM1 LAG3 ARRDC3 PEBP1 SOD2 G3BP1 OSER1 CHD2 LDLR FAM53C TMEM245 HSPA8 VPS4B SPOCK2 PPP1R10 GPI ZYX SLC38A2 PAIP2 RB1CC1 SRP9 PCM1 HSP90B1 S100A10 ALYREF MAZ ATF3 KCNA3 GRPEL1 PCBP2 PDCD4 B4GALT1 CD37 P4HB ATP5MJ HAPSTR1 BTF3 ERN1 TOP1 RPS6 PTPRC CEBPZ SMAD7 SH3BP1 LRRFIP1 CYTH1 RPL19 ATXN2L RGS1 IKZF3 GYPC FOS NPM1 HADHA GPR174 FLI1 GNAI2 RASA2 GOLGA4 RSL24D1 PPP4C USP36 CREM ERP29 TRAPPC1 GNAS SERTAD1 IL32 DDX18 CXCR3 WHRN LENG8 PNP HLA-DQA2 PSMC5 BRD2 SP140L CCL3 POLR1F BAZ2A RPL23 HBA1 JMY CXCL13 RPL10A SF3A2 WEE1 ITPRIP CARMIL2 ATP2A3 EEF1B2 CEMIP2 SMARCA5 HBA2 PPDPF JADE1 PPP1R15A LITAF LUC7L3 RPL35A CSK ZFAND2A NR4A1 JMJD6 IL2RG IL2RB PPP1R15B MEPCE HSPE1 UBC ORMDL3 BZW1 MRPL18 MTA2 RNF103 CD81 SSBP1 CD3E HERPUD1 CALM1 HNRNPA0 LDB1 JUND SNRPG RPS3 MINK1 FBL PNPLA8 PPP3CA DOK2 TMSB4X RPL8 GPSM3 FMNL1 SYS1 SPN TLE5 SARS1 NFE2L2 CSF1 TSC22D4 SLC25A6 KIF5B PHYKPL FAM133B USP24 ALKBH5 ARHGDIA PCNA ATP5MF SLC3A2 CITED2 METRNL EEIG1 ELF1 LGALS1 ZFP36 RPL21 PHF10 RPL13A CORO1A RBM38 ZNF24 DDX27 HSPD1 PHIP BANF1 CLK1 HLA-DRB5 RPL7 IPO7 NOP10 SF3B1 DNAJA4 CIRSR TNF NKG7 GOLGA8B GADD45B U2AF2 ARHGAP45 MOB3A MYADM TSPYL4 C12orf75 ATN1 HOXB2 TPM4 SAFB2 PARVG HSP90AB1 TAF7 ATRX ATP6V1F JPT1 ARID4B CYBC1 SUN2 TBCA APBA2 TMBIM6 SNRNP27 SKP1 CRTC3 TUBA1B CHRAC1 KDM2A BLTP1 CERS2 STXBP2 H1-2 AKAP5 COQ10B SHKBP1 WAS RPLP2 RHOH CCL4L2 HBP1 OASL ATP6V1B2 FMNL3 ENC1 TMF1 CMC1 IER3 TUBB4B ZC3H6 KAT6B DNAJB1 SERPINB9 RGS10 RPL36AL UTRN GALNT1 LPIN2 SC5D

Column: ADVS-11-2400524-s001.xlsx-Table_S11-Table_S11_DEGs_between_CD4_T_cells_MLN_vs_NLN
Genes (415): IL2RG COPE TAPBP EMD ELF1 LDB1 MX1 GDI1 UBE2G2 HLA-DQB1 RPL36AL SMAD7 RRP12 KDM6B TSPYL2 TRAT1 SF3A2 GNB1 PDE3B RACK1 TPM4 SAMD4B TRIM28 WASF2 RPS24 PCSK7 ANKRD12 ATP5F1E RSRC2 EEF1B2 ATP5IF1 ARF4 MRPL18 FOS PLEC ACTN4 RPS16 SEPTIN1 ATP5MG TNFRSF1B XAF1 NUTF2 TOP1 HMGB2 BAZ1A STXBP2 UBA1 LSP1 HSP90AB1 RPL23 SKI RPL13A HNRNPA0 CXCR4 LCN1 PA2G4 PPP1CB S100A11 PSME3 HNRNPU TESPA1 TSC22D3 ITGB7 HEXIM1 FTH1 ISG15 DDX39A TUBA1B RFC1 TRAF1 RFX1 ESYT2 SARAF LMNA PGGHG CERS2 NR4A1 RPL10A ANP32B ERAP2 KLF2 LCP2 NOP53 LYST HNRNPR GLIPR1 IL2RA CD74 MAL LDLR SIRAL2 HNRNPDL PRKCSH ZFP36L1 CST7 TBC1D15 FLNA POLR2A FKBP4 SH3YL1 RPS15A IL7R FOSB SRRM2 EP300 RALY HSP90AA1 TRMT112 TGFB1 TXN CDC42 RAB8A DCAF15 CSK EMP3 RNASET2 ALYREF GSPT1 MAF1 LYPD3 PRPF8 KDM5C SUN2 GLUD1 UQCRB HNRNPA2B1 ZYX RPL30 TTC3 RPS23 ARL4A YPEL5 RPS9 DNAJB1 TNFRSF9 FKBP5 SLC2A3 RPL23A IFI16 HNRNPH3 RAB7A DRAP1 CD3E EIF3I ANXA1 IKZF1 GSTP1 ZC3H12D RPS8 BSG ARIH1 EFHD2 CLK1 CASP8 CHORDC1 VAMP2 DDX46 MOB3A COX6C DYNLL1 PPDPF CACYBP ATP5MF SF3B4 NUCB2 NFE2L2 RPS19 NOP56 SLC3A2 ITGAL HSPD1 APOBEC3G PDIA3 EVI2B TAGLN2 MAZ TMX4 CDC37 VIM MED13L JUNB DENND1C STK4 PCBP2 ATN1 RAB11B ACAP2 PLAC8 EOLA1 RHOB RNF19B TANK WAS ZNF24 RARA CCL5 HLA-A SH3BGRL3 IFI44 DUSP4 PHLDA1 FXYD5 FMNL1 APOBEC3C HNRNPH1 HLA-DPB1 PPP4C SRRT CRTC3 GPSM3 HSPE1 CD44 ERH PHF12 CCNK PRRC2A RASA3 PPIA NXF1 SELL NINJ1 HBA2 HSPB1 CCNT1 HSPA8 NFKB2 EIF5A STIP1 U2AF2 SUMO2 ARL6IP1 BICDL1 SQSTM1 ID2 ARHGDIA SESN1 UBE2S PEBP1 HERPUD1 AHR FKBP8 DNAJB6 YWHAH CFL1 ZAP70 UBE2B RIPOR2 NUP98 PKM CALM1 PSMC4 GAPDH CNBP AREG PGK1 LPAR2 LEF1 GIGYF1 NFKBIB HOXB2 PBXIP1 RBMX PPP1R15A LENG8 IRF2BP2 HLA-C SNRPB SLC25A6 ZFP36 CPSF7 RPL37A RPL37 TOR1AIP1 LAMTOR4 PPP1R15B CDKN1A DOK2 GNAS CXCL8 SRGN PARVG RABGGTB RPL27A PRH2 RBM38 TLE5 S100A4 RPL6 AHNAK TUBA1A DCP1A GGA1 CCND3 KANSL2 TAMALIN ARRDC2 IRF1 NSD1 MRFAP1 MAPRE2 COPA PTBP1 CARMIL2 BCL9L TNFRSF25 RPL19 ARHGAP4 STAT3 ATXN2L PFN1 HSPA1A XBP1 NFKB1 ARPP19 ITGB2 PIK3CD SORL1 ATP5PO RPS21 ARRDC3 PASK PTPN2 LTB EEF1D JUN CSRNP1 TOMM7 MYADM ITGA6 RTN4 ACTG1 GNAI2 IFITM1 UBB RPS6 TSC22D4 IER5 NEU1 IFFO2 TRIM8 SPTBN1 STX5 WAC ISY1 CD164 SPTAN1 ACIN1 PHF1 WDR45B ISG20L2 COX7C ARF1 NFATC2IP ATP5F1A GIMAP7 RALGDS FAU TNFRSF4 TBCA COX5B UFM1 RPLP2 ACTB SP100 LIMD2 TBC1D10C SP110 CD5 TCP1 H1-10 UGP2 BCL3 NR4A2 ATP6AP2 DUSP10 PNPLA2 CRYBG1 NUDT4 RPL28 RPL11 MKNK2 RPL41 ABLIM1 SMDT1 RPL26 PLP2 IRF3 FAS PHF10 DEDD2 CALR HSPA1B TXNIP RPL3 BHLHE40 ISCA1 RILPL2 SRSF5 CORO1A RETREG1 RPS26 MCL1 PPP1CA LRRC8C SC5D BTF3 SERPINB9 DENND4A PGAM1 GLA CLDND1 TUBA4A ARHGEF1 TRA2A FBRS
